Gene lists read by software from the paper's tables and supplementary files (Rummagene). Names were converted to human gene symbols, whatever the organism studied; row order is not kept.

Genes (670): SLFN11, FSAF1, TM7SF3, RIMOC1, GIMAP6, KCTD6, TDRP, NAPG, GCA, RESF1, SNRPA1, SPRING1, HBD, RHOJ, EPHA4, EVA1C, FABP5, ZNF792, HELZ2, SLC39A6, NID2, ENOSF1, EMCN, HMGN5, PRDM15, VPS35, ARL3, IFNAR2, NECTIN3, IST1, SOX7, FAR1, MIER1, MDGA1, SRI, TBPL1, CDC42EP1, DYNLL1, TCF4, EPAS1, CDC42SE1, SEL1L3, SERPINB9, RALGPS2, EPHB4, CLIC2, DIPK1A, MAX, DACH1, ZNF383, SLC35A3, RASSF1, ZNF44, SLC25A13, SRGAP2C, DENND3, TM2D3, MFAP3, CAVIN2, CDK17, AKR1C2, PRKD3, RNF152, GTF2B, UHRF2, SNX6, CD200, SPAAR, JAM2, BAALC, SHE, CRLF3, ITM2A, ST8SIA4, GPHRB, DDX60, TMEM181, SNX2, SLC71A2, SLC30A5, TRIM44, TMEM50A, PTPRM, IGSF3, CARD19, EPB41L2, TIPE1, ALDH1A2, ARL15, TLR4, TRIB2, DSCC1, SPIDR, ROBO4, SORL1, ZFAND2A, HERC5, FES, ACSL5, PLLP, INTS4, MEX3B, GTF2H1, TYW5, LRRC8C, PGM3, LCP2, ARL13B, IFIT2, NIPSNAP3A, SGIP1, ISG20L2, ARMC10, SIGIRR, MYL6, REEP3, LURAP1L, FZD6, RIT1, RAB8B, FADS2, ARHGAP12, NOD1, IRAK3, AFDN, CYYR1, YIPF5, HTATIP2, KCNMB4, CLTA, RALB, GPHRA, CASP10, GPRIN3, PTBP3, TVP23B, C21orf91, NXT2, TCEAL8, NOVA2, ECSCR, RAB28, NDNF, VAMP7, STXBP3, BKGD, NME7, COLEC12, LCORL, CENPQ, RUFY2, PREX2, PODXL, MYO1B, ZNF761, HLA-DRB5, RGCC, CCDC88C, CDC42SE2, TMSB10, DTX3L, TRAPPC3, ZNF627, ATOX1, ADH5, GPATCH11, GMFB, ATAD2B, EDNRA, BBX, C4orf46, TRDMT1, SNAI2, TDRD7, ZNF528, ARPC5, ADAMTSL3, RAPGEF5, IFI44, ZNF354B, TMEM144, TMEM167B, EPB41L4A, RIN2, DDX60L, NMT2, RASGRF2, PHF11, SEMA5A, P2RY8, SMIM10, TMEM167A, ATP6V0E1, ZNHIT6, TSLP, KLHL5, MCC, SIKE1, KITLG, SNRNP40, FKBP7, VPS8, TSPAN2, ROCK1, NAB1, SLC30A1, RGS5, SLC39A7, EMP2, POLR2H, GNAQ, ZNF136, PRSS23, PITPNC1, PRKD1, ANO1, SELENOF, PAG1, TRMT10A, ELK3, SPARCL1, BBIP1, IFIT5, TMSB4X, SOCS2, S1PR1, CHN2, CAMK2N1, CEP43, PTPN12, MX2, ABI2, TBC1D9, KIAA0040, IFI44L, TMOD3, ATP6V1C1, ZDHHC20, NEDD9, RAPGEF4, ARAP3, PRICKLE2, AKR1C3, CSGALNACT1, CGGBP1, ZNF394, OSTF1, FER, RDH11, VSTM4, CDR2L, SRGAP2B, ORMDL2, TEK, CLMN, PLS3, CDK8, DDHD1, PDCD10, ARHGEF15, GIMAP7, CLEC14A, RC3H1, ZNF540, FXYD6, BMP5, FLT1, NECAP2, CASP1, ZNF776, ZSCAN20, HBA2, UNC50, PDE2A, RBM45, SERPINI1, SLC15A3, TESC, ATG12, GPR161, JRKL, ERP44, ZNF347, SACM1L, HECW2, ADGRG1, INTS2, LPXN, GIMAP8, TMTC1, FMNL3, TSTD3P, SEPTIN7, GPX7, LDLR, DLC1, LY6E, XAF1, RIGI, GOLGA7, TMTC2, MTMR2, CREB1, ARHGAP27, XPOT, EXOSC3, RAB5C, ZBTB39, STX7, HBA1, GNG11, PON2, GJC1, KCNJ8, ZNF655, MICU3, TMED7, ADAM10, CEACAM1, PDE7B, VAMP4, AKR1C1, TSPAN14, ADGRL4, TRIT1, GALNT7, NUCB2, ZNF14, IFT20, DERL2, IFITM1, THSD1, STAM2, TM4SF1, EVA1B, A2M, LPAR6, SUCO, SLF1, FAM171A1, KLF7, OAS3, IFI6, ARPC3, CADPS2, GUCY1A2, PLOD1, SIPA1, CYP4V2, MECOM, SLCO2B1, GATC, GIMAP1, DOCK9, DLL4, TMEM44, CDK6, PPP1R16B, COPB1, GBP4, GOLT1B, SPTBN1, HLA-G, PLEKHG1, BTN2A2, ZNF154, SAMHD1, TACC1, UFM1, ITPA, FBXO8, PSMD10, TRIM56, ZBED11, OSTC, TBCCD1, NEBL, IQCB1, CDKN2AIP, HMGCR, APOL3, SPECC1, CAV1, DYNC1LI2, GUCY1A1, HMCN1, GASK1B, AIDA, SPRY2, LNX1, SLC30A4, TNFSF10, MFSD6, UMPS, TVP23C, KIT, PPP1R14A, NUDT21, CAV2, STK10, CCNC, ZNF28, IFIH1, MBIP, TJP1, HERC6, CD300LG, SYBU, SV2B, FLI1, CNTLN, ITPRIPL2, P2RY14, ZNF302, TRIM21, MINDY2, CD93, CASP7, KDM4C, VWF, HMGN1, BAIAP2L1, MX1, ARHGAP29, COL15A1, DIPK2B, ANXA3, PZP, UBLCP1, MARCHF1, ATP8B1, CLEC2D, CPD, HIP1R, GNE, NOTCH1, CCDC68, ANKRD6, NCK1, SPATA13, SLC2A13, ZNF468, FMO5, BCHE, GAS2, SEMA6A, CARD8, SUZ12, SFT2D1, LUZP1, HBB, KLHL9, MARCKSL1, NRP1, MYO7B, STXBP6, SLC9D1, ARHGAP25, SAAL1, UTRN, FAM89A, TES, SHLD2, ADAR, POLK, STK38L, PEF1, DGKE, CCDC50, F11R, PLEKHG3, TRNT1, NCALD, TRMO, ZNF701, TMEM267, NOSTRIN, MICA, ZNF366, MME, PPIP5K2, SIRAL2, SEMA4C, CACNA1C, NRN1, MINDY3, RBM28, FHL5, STUM, ESAM, DOCK4, SEC23B, CX3CL1, CCDC85A, GORAB, ARHGAP42, WDR33, FAM171B, PGM2, PIK3R3, NPTN, MOSPD2, DPYD, TRIM22, PCGF2, TINAGL1, HDAC1, ATR, GBP3, LIFR, SRSF9, TMEM123, PHACTR2, ZNF304, SPTLC2, GNAZ, RAMP3, TAF2, HLA-E, RRP8, GNAI1, SGTB, ZDHHC6, PSTK, DENND2A, PPM1H, MFN1, ZNF273, CTBS, FAM107A, CA8, DYNC2LI1, TPO, MFSD1, PCDH1, NUDT5, SEC22C, RNASEH2C, C1orf54, ITM2C, SPRED2, LXN, PTPRB, RBMX2, CLDN5, ADGRF5, ZNF329, PECAM1, ARHGAP31, METTL4, SLC31A1, F8, NEURL1B, MYCT1, KL, ARL6IP1, LRCH1, ABLIM3, GIMAP4, TBC1D10A, DPYSL2, FAM162B, SLC25A16, RTL5, CD2AP, M6PR, TRIM2, ZNF550, RAMP2, FRYL, COMMD8, EZH2, INPP5D, TUSC3, RAB11FIP2, TXNDC12, NUMB, DENND10, FGF1, SBF2, POLG2, TXN, HMCN2, CAMKK1, ZNF799, DCBLD1, PRKCH, SEPTIN4, IFI27, MGAT4A, TSPAN13, DNAJC17, EHD3, LIN7C, FAP, JCAD, MMRN2, GUCY1B1, KLHL13, ZNF773, LGALS3, ITGA1, TRPV2, CENPC, SDC3, SLC44A1, C9orf40, GULP1, TM4SF18, ATP2B4, NSUN6, LIPA, PREX1, ETS1, ARHGDIB, TGM2, TSPAN18, IDO1, GABPA, CD46, C22orf23, RNF2, ERG, PCID2, EDNRB, PELI2, COX6A1, LEPROTL1, GSAP, DCP1A, OAS2, CTPS2, TMEM53, SLC39A8, CTTNBP2NL, ST7, SCAMP1, RCBTB1, PRKX, PDCD1LG2, VAMP8, ZNF684, AGA, TSPAN15, ST6GALNAC3, DPY19L4, SHROOM4, RNASE1, FCF1, PRCP, CNOT6L, CDH5, ESR1, EFNB2, SRGN, GRK5, ZNF200, PPIL3, ACVRL1, MOB1A, RABAC1, PAPOLG, APLNR, PPFIBP1, CALHM5, AQP1, FGL2, CWC25, ZNF738, GRB14
Column: aging-12-102653-s004..xlsx-M20-HGNC_gene_symbol; aging-12-102653-s004..xlsx-M20-Corresponding_approved_gene_symbol; aging-12-102653-s004..xlsx-M20-Associated_HGNC_ID
Caption: muscle (Figure 1). Lists of all genes comprising each module can be viewed in **Supplementary Table 1**

Genes (668): SV2B, SACM1L, CDC42SE2, EDNRA, FGL2, YIPF5, CENPQ, EDNRB, PRKD3, CARD8, RAB11FIP2, GIMAP8, TRIM56, M6PR, PGM2, GPHRB, COX6A1, NRN1, EPB41L2, BMP5, NEDD9, PDE2A, SRGAP2C, ZNF136, UHRF2, PLLP, LIPA, TM2D3, PITPNC1, F11R, SERPINI1, MGAT4A, FZD6, C4orf46, SIKE1, ZNF347, TUSC3, ROBO4, SRGAP2B, METTL4, SPRY2, GTF2B, IFI44, TRPV2, CAVIN2, IFI6, FBXO8, ROCK1, RIGI, UMPS, PTPRB, TAF2, KITLG, ZNHIT6, COPB1, TGM2, TIPE1, ZNF394, MX1, ATOX1, ATR, MYO1B, FAM89A, RAB5C, SNRPA1, PGM3, GASK1B, FHL5, LIN7C, TVP23C, PREX1, NOSTRIN, ZNF655, EPHA4, ATP8B1, OSTF1, CTBS, STUM, DPYD, TMEM167A, MINDY2, HLA-G, HBA2, TBC1D10A, CDK6, NUDT21, KCNMB4, DPY19L4, CLEC2D, F8, GIMAP6, CD2AP, COMMD8, MDGA1, FXYD6, FAM171B, NCK1, SLC30A5, TESC, CD46, VAMP7, IFNAR2, STX7, OAS2, VWF, REEP3, RESF1, DLL4, PREX2, PELI2, EPB41L4A, DENND2A, BCHE, NMT2, PDCD10, ARL13B, HERC5, ARHGAP29, MIER1, DYNC1LI2, LRRC8C, GJC1, CCNC, RIT1, BAIAP2L1, SIRAL2, NUDT5, ZNF354B, DYNC2LI1, ACSL5, ALDH1A2, MMRN2, JRKL, THSD1, ZNF302, NUMB, VAMP8, ST7, KCTD6, GNAI1, ATP6V0E1, RAPGEF4, GPRIN3, CNTLN, NXT2, EPHB4, CAV1, SAAL1, HECW2, SLC71A2, HMCN1, EXOSC3, RAPGEF5, PRICKLE2, HERC6, BBIP1, LURAP1L, SPRING1, ZNF701, STXBP6, GIMAP4, MYL6, RDH11, IFIH1, PLOD1, TMEM44, DTX3L, ZNF273, STAM2, DNAJC17, TEK, RAMP2, NUCB2, ZNF528, MICA, PPIP5K2, FAP, NCALD, UFM1, CEACAM1, GAS2, SUZ12, CDC42SE1, ACVRL1, EZH2, KL, EVA1B, CRLF3, DLC1, ZNF383, DACH1, LNX1, MME, NECTIN3, MX2, NDNF, CNOT6L, RNASEH2C, ABI2, PHACTR2, TRAPPC3, PCID2, SAMHD1, IFI27, SIGIRR, CD93, ARPC5, CALHM5, RBM45, HMGN1, SEPTIN7, CSGALNACT1, JAM2, TBPL1, ARMC10, KDM4C, NIPSNAP3A, RGS5, SYBU, SIPA1, TSPAN14, PCGF2, ITPA, GUCY1A2, GNG11, SNAI2, CASP10, HTATIP2, MICU3, ADH5, TM4SF1, GPATCH11, HMCN2, ARL3, SPECC1, TSPAN2, MBIP, P2RY8, CDK8, DIPK1A, CAV2, LPXN, ZNF738, APLNR, NEBL, RABAC1, CD300LG, SLC30A4, MINDY3, PDCD1LG2, KCNJ8, ZNF684, SNX6, NME7, WDR33, OSTC, FRYL, NOD1, RASGRF2, PDE7B, CD200, KLHL13, MAX, ZSCAN20, POLR2H, IFI44L, CCDC88C, AGA, SHLD2, PECAM1, CLMN, ZNF44, FES, ADAMTSL3, TMED7, AIDA, KLHL5, SEMA4C, IRAK3, DCP1A, DERL2, CASP7, CWC25, PTPN12, ZBED11, MFSD6, FSAF1, GUCY1B1, CARD19, AFDN, TMEM53, FMO5, IST1, SOCS2, LGALS3, NOTCH1, FGF1, AKR1C2, APOL3, EFNB2, DCBLD1, RNASE1, HMGCR, TMEM181, AKR1C3, GUCY1A1, SNX2, RCBTB1, RNF2, SPTBN1, TMEM50A, NAPG, SLF1, SEC23B, ARHGAP42, LRCH1, SLC44A1, SLC39A8, FLI1, GABPA, GCA, FAM162B, RAB28, INTS2, UTRN, KLHL9, GORAB, TDRP, PSMD10, ADGRF5, ZNF468, IGSF3, TINAGL1, LUZP1, ARPC3, TYW5, HLA-DRB5, HIP1R, GNAQ, ZNF540, CDK17, RBM28, CADPS2, ATP2B4, SEMA6A, SLC25A13, ATP6V1C1, TES, CENPC, VPS35, CCDC50, ST6GALNAC3, SLC9D1, STK38L, ARHGAP27, TMSB10, CAMK2N1, PIK3R3, RALGPS2, PCDH1, MARCKSL1, MOB1A, FKBP7, P2RY14, ARHGAP31, EPAS1, PTBP3, TBCCD1, MTMR2, EHD3, FABP5, C1orf54, ZNF792, CTTNBP2NL, IFIT2, GULP1, ANKRD6, TMTC1, ZBTB39, CDC42EP1, A2M, MECOM, ANXA3, RTL5, RAMP3, PPP1R16B, LY6E, RGCC, ESR1, HDAC1, SLC35A3, CLIC2, TDRD7, ARL15, NOVA2, TMTC2, PAG1, TRIM2, CLTA, PRKX, SEC22C, RBMX2, ISG20L2, PRKCH, FLT1, ITM2C, SLFN11, SCAMP1, DIPK2B, FAM171A1, KLF7, GNE, ZDHHC20, SLC31A1, SPTLC2, GNAZ, IFIT5, CDH5, ZNF304, PLS3, ZNF550, GMFB, GPHRA, GATC, UBLCP1, PPIL3, ATG12, ITM2A, NEURL1B, LIFR, SFT2D1, TPO, TRNT1, CCDC68, ADAM10, TMEM123, SPIDR, LPAR6, PPFIBP1, DDX60L, ANO1, PRKD1, SRGN, TMEM144, ZNF799, INTS4, SUCO, TMEM267, MFAP3, HBB, ORMDL2, TRMO, RNF152, RASSF1, TBC1D9, INPP5D, GSAP, AQP1, PZP, SEMA5A, TMOD3, HBA1, ZNF761, PTPRM, TSPAN13, DYNLL1, SERPINB9, FCF1, SGTB, PPM1H, OAS3, SOX7, RIMOC1, SHE, GRK5, CCDC85A, DDHD1, IQCB1, ELK3, TSPAN18, TRDMT1, SDC3, VSTM4, CLEC14A, SLC39A6, SNRNP40, ZDHHC6, PSTK, POLG2, CACNA1C, COL15A1, PEF1, ENOSF1, LDLR, CLDN5, ST8SIA4, SHROOM4, TACC1, TSLP, DPYSL2, NECAP2, ARL6IP1, EMCN, GIMAP1, NSUN6, ARHGEF15, IDO1, DOCK4, TMEM167B, SGIP1, GBP4, KIT, MYO7B, BBX, TRIM21, TNFSF10, S1PR1, TXN, SLC30A1, ITPRIPL2, TRMT10A, STXBP3, TLR4, FADS2, SPAAR, GOLT1B, CYYR1, SPATA13, JCAD, NPTN, SLC2A13, HLA-E, PON2, RIN2, TXNDC12, FAR1, MEX3B, POLK, ARHGDIB, CEP43, SLC15A3, PODXL, ARAP3, IFITM1, ZNF14, EVA1C, VPS8, ETS1, ABLIM3, RC3H1, SEPTIN4, ADGRG1, CDKN2AIP, ECSCR, CGGBP1, SELENOF, CX3CL1, TM7SF3, SBF2, PHF11, SLC39A7, BTN2A2, PRSS23, SPARCL1, MOSPD2, PLEKHG1, COLEC12, GTF2H1, RRP8, ERP44, TRIM44, ITGA1, BKGD, C22orf23, ATAD2B, DDX60, SMIM10, C9orf40, TCF4, LXN, CPD, TMSB4X, ARHGAP25, NAB1, ESAM, XAF1, LCORL, XPOT, TRIM22, HMGN5, CREB1, ZNF200, ZNF366, ARHGAP12, RUFY2, GRB14, SEL1L3, SRSF9, ADAR, ZNF329, MYCT1, CTPS2, DENND10, TRIT1, DGKE, PRCP, SORL1, GPR161, BAALC, KIAA0040, TCEAL8, GPX7, ZFAND2A, PAPOLG, ZNF28, CYP4V2, FAM107A, PPP1R14A, FMNL3, CA8, ZNF627, ZNF776, UNC50, HBD, TM4SF18, CDR2L, VAMP4, MFSD1, SLCO2B1, PRDM15, LEPROTL1, TRIB2, ZNF773, RAB8B, MFN1, C21orf91, NID2, MCC, PLEKHG3, SLC25A16, ADGRL4, RALB, CAMKK1, GIMAP7, AKR1C1, STK10, MARCHF1, EMP2, TVP23B, GOLGA7, CASP1, DOCK9, SPRED2, IFT20, LCP2, NRP1, HELZ2, TSPAN15, GALNT7, GBP3, DSCC1, FER, DENND3, ERG, RHOJ, ZNF154, SRI, TJP1
Column: aging-12-102653-s004..xlsx-M20-Associated_Ensembl_ID
Caption: muscle (Figure 1). Lists of all genes comprising each module can be viewed in **Supplementary Table 1**

Genes (287): ATF7IP, GPATCH8, ZXDA, CEP85, TMEM187, HOXA3, ZNF33B, TSTD2, TMEM120B, SAP130, VPS11, IGSF8, CNST, BMPR1B, THAP6, ARRDC2, PFKFB3, ZNF595, ZBTB14, TSC1, ZNF30, NFXL1, PAQR7, ZBED8L, ZSCAN2, ZNF613, BTRC, PIGZ, HMG20A, XK, ZC3H6, RBM4B, ZNF419, BUD13, MOB3B, ZNF606, BICRAL, EED, AP3M1, GPATCH2L, FAM13C, RINL, CEP295, ZNF346, USP1, MTNAP1, ENOX2, MORC3, RGS14, ABR, TCFL5, SPDL1, PRIM1, KDM3A, DDIT4, FAN1, ZBTB26, RBBP5, CCDC110, SNRNP48, ZNF287, SIX1, ANP32A, FAM135A, GOLGA5, SMUG1, EZH1, ARID3B, GAB1, PPP6R3, NTHL1, MMAA, PEX11A, ZFP64, PEX12, FAM76A, TRNAU1AP, ACVR2B, MXI1, ZNF18, FBXW2, ZNF2, HINFP, ZNF502, KLHL20, DNAL4, ZNF433, FAXDC2, BRWD1, RALGDS, ZNF555, ZNF530, ELF2, LYSMD1, ZNF827, MARF1, ZNF510, ACP6, KCTD21, TAF5, ZNF77, VMA12, PCNA, DNAJC9, INTS10, RALGAPB, NUP155, ATRIP, NEK1, IGSF9B, EXD2, ZNF33A, SIN3A, PLEKHF1, FAM120C, KAT8, KANSL1L, NVL, C1GALT1, IDH1, CEP97, CTDSP1, LDB1, GYS2, PLAGL2, ZMYM3, C10orf88, TTF1, NUP133, SEC31B, IFT46, MCPH1, ZNF875, SFMBT2, TPCN1, ZNF205, MTSS1, TUBGCP3, SECISBP2L, ORC3, AFMID, RAB24, PCF11, FAM110A, ZNF790, PLEKHH3, WDCP, RASSF4, TNRC6B, PPP1R8, MKNK1, KDM4A, FAM217B, CREB3L4, PARP3, MB21D2, KBTBD7, DIXDC1, NME3, MXD4, CAT, SNX17, INKA1, ZNF174, MED18, RFC1, CEP57, CHD6, SLX4, RECQL5, SMO, ZNF229, WBP1L, USF1, PLEKHM3, RFC4, BRD8, RPP38, KDM5A, SLF2, RBBP4, DBR1, PIK3IP1, GPANK1, MFSD11, FZD3, ACIN1, TSLIG2, ZNF501, HOXA5, STX17, RHOBTB1, TNRC6C, FCSK, SEMA4B, PHKA2, ZBTB40, SLC9A8, SUPT20H, PWWP2A, KIAA1328, KLHL7, ZIC1, CX3CR1, TXNIP, GOLPH3L, ZC3H13, GLCCI1, RSPRY1, ZNF45, TOB2, SPATS2, RFX7, CNOT10, AFTPH, NCAPD2, MACO1, FIGNL1, SFXN1, CECR2, OARD1, RCOR3, SPOPL, USP21, CTDSP2, VEZF1, ZNF236, GRTP1, SETD1B, GTF2E1, HOXA13, CDKN1B, SLC43A1, POMT1, MARCHF8, ZNF658, PUS10, H6PD, SUFU, NUDT12, ZFP62, SLC12A6, SLC7A8, TBP, LIN52, RETREG3, KCTD18, TMEM109, ARHGEF9, IRF2, PAX3, HOXC6, KLHL24, EHHADH, ZNF691, BARD1, SNX18, QNG1, STX5, VIPAS39, PIK3R4, PCMTD2, CASP8AP2, HEATR6, HDHD3, DET1, GIN1, CEP170, SMC3, CYB561D2, COG7, ZZZ3, ZNF566, LIN9, ZNF148, EEF1AKMT1, ZFHX4, FBXO46, PLEKHH1, MYLIP, SIRT4, POLH, COPS7B, IFT70A, UPF3B, HOXA11, ZDBF2
Column: aging-12-102653-s004..xlsx-M21-HGNC_gene_symbol
Caption: muscle (Figure 1). Lists of all genes comprising each module can be viewed in **Supplementary Table 1**

Genes (288): RALGDS, RFC4, ENOX2, RBBP4, LDB1, TSLIG2, AFTPH, IGSF9B, GPATCH2L, ARHGEF9, PIK3R4, ZNF790, HOXA13, NVL, WBP1L, RAB24, POLH, ZBTB26, SLC43A1, ZNF30, ZIC1, GPANK1, ZDBF2, ZNF2, MTNAP1, ATF7IP, RALGAPB, GOLGA5, EXD2, PLAGL2, TPCN1, PLEKHH1, SNRNP48, TSC1, RGS14, ZNF419, SLC9A8, MMAA, BICRAL, DNAJC9, ZFHX4, SLX4, SUPT20H, PWWP2A, ANP32A, ZNF174, XK, HEATR6, CYB561D2, USF1, ZNF33A, ZBED8L, USP21, SMUG1, LIN9, HDHD3, SEMA4B, HMG20A, SPATS2, PPP6R3, IFT70A, STX5, SMC3, AFMID, MOB3B, RFC1, CASP8AP2, FAM120C, ZMYM3, ZNF658, PEX12, GTF2E1, VMA12, KLHL20, CECR2, RBM4B, ELF2, UPF3B, NCAPD2, CCDC110, RFX7, NFXL1, ACP6, IGSF8, KDM4A, THAP6, SMO, BTRC, SLC7A8, RSPRY1, EZH1, NME3, ACIN1, TMEM187, PHKA2, GLCCI1, NEK1, DNAL4, FAM217B, ZNF875, HINFP, RCOR3, SPDL1, ZNF205, PLEKHM3, TNRC6C, ZZZ3, NUP155, PCNA, SPOPL, NUP133, RASSF4, GIN1, PLEKHF1, CTDSP1, ZNF530, DDIT4, LYSMD1, MACO1, AP3M1, CREB3L4, GRTP1, RBBP5, TXNIP, BRD8, FAM110A, GPATCH8, SIRT4, CX3CR1, H6PD, B4GAT1, TUBGCP3, EEF1AKMT1, PAX3, SIX1, ZNF555, EHHADH, FZD3, ZBTB14, MED18, BUD13, ARID3B, GYS2, KCTD21, SUFU, ZNF502, KAT8, ZC3H13, FAM13C, RPP38, MFSD11, FAN1, PRIM1, ZNF566, TBP, MXD4, DIXDC1, ZFP64, DBR1, RINL, IRF2, CEP170, PLEKHH3, ZNF229, BMPR1B, KLHL7, CAT, ZXDA, KIAA1328, CEP295, FCSK, ZNF613, NTHL1, SNX17, SNX18, PPP1R8, COPS7B, FAM135A, ATRIP, TTF1, ZFP62, TCFL5, MTSS1, ZNF433, ZNF595, ZNF18, MXI1, VPS11, SAP130, ZNF827, TMEM109, PCMTD2, QNG1, HOXA3, STX17, ARRDC2, NUDT12, FIGNL1, MB21D2, MCPH1, PUS10, TOB2, COG7, PCF11, CNOT10, MORC3, BARD1, HOXC6, MYLIP, LIN52, ZNF691, FAXDC2, OARD1, SFXN1, RHOBTB1, GOLPH3L, PFKFB3, CEP85, SIN3A, HOXA5, ZNF33B, ABR, TNRC6B, ACVR2B, FBXO46, TSTD2, CEP97, TRNAU1AP, INKA1, VEZF1, PAQR7, BRWD1, ZNF346, ZNF287, ZBTB40, ZSCAN2, SEC31B, PIGZ, MARF1, DET1, SFMBT2, ORC3, CDKN1B, RETREG3, TMEM120B, C1GALT1, SECISBP2L, MKNK1, CEP57, CNST, SLF2, POMT1, HOXA11, CTDSP2, IFT46, USP1, KDM5A, TAF5, WDCP, KBTBD7, VIPAS39, MARCHF8, FAM76A, FBXW2, ZNF148, KDM3A, ZNF45, KANSL1L, EED, ZC3H6, ZNF606, GAB1, ZNF510, INTS10, PIK3IP1, ZNF77, KCTD18, PARP3, ZNF501, KLHL24, SLC12A6, PEX11A, C10orf88, SETD1B, RECQL5, CHD6, ZNF236, IDH1
Column: aging-12-102653-s004..xlsx-M21-Corresponding_approved_gene_symbol; aging-12-102653-s004..xlsx-M21-Associated_HGNC_ID; aging-12-102653-s004..xlsx-M21-Associated_Ensembl_ID
Caption: muscle (Figure 1). Lists of all genes comprising each module can be viewed in **Supplementary Table 1**

Genes (234): PLPP3, TASP1, IFI16, NACA2, NRAS, TP53I11, EBF2, LBH, CBL, TMEM138, PTBP1, ADAMTS15, ABLIM1, ACSS3, RNF24, CYP20A1, PHACTR4, ITGB3, MAP3K1, CRISPLD2, SPRED1, PSD3, PDGFB, PRMT6, PTTG1IP, ZNF562, CES3, PLSCR1, CDS2, IL15RA, BCL10, DNAJC3, EML4, IFT57, CALML4, ZNF26, FAM110D, GPR176, CASP4, NRARP, PTPRG, STX11, SULF2, CDK2, TRAM2, WWC2, HIC1, EPS8, TSHZ3, FAF2, CSRP1, MGAT5, NTN4, RHOC, NIBAN2, SLC43A3, CPNE8, CCPG1, LGALS9, RAB6B, DSG2, KCTD7, SH3BP4, KIDINS220, TRAF5, ZNF217, PDZD2, PKN3, NBPF10, WWTR1, NDRG1, IL6ST, SP110, CD47, IL27RA, FAM43A, ZNF385D, IFITM2, KLF3, CFAP97, MBTPS1, MALL, PDGFRB, ACTL6A, TAGLN, STEAP4, ZNF426, ARHGEF17, SERP1, RECQL, COL4A1, IL3RA, CDC14A, SOCS4, AGPS, SEC24D, LPP, GLS, ADAM15, EIF6, TIMP3, CMTM6, SLC25A37, KCTD15, MEST, CDC42BPA, F2R, PLEKHA6, TMX1, CLIC4, SEPTIN11, GXYLT1, ERI1, IRAG1, EDEM1, NBPF20, ACTN4, TWF1, SYDE1, NBPF14, COL4A2, NCBP3, RBBP8, DOC2B, RAB11A, RNF145, HPS3, GJA1, TMEM87B, PARP4, GJA5, ZNF506, POGLUT1, RBMS1, FLNB, MCTP1, RNF125, STK38, ENTPD4, STX12, AHR, DDX55, PAWR, B3GNT2, VASH1, ZNF880, RBPMS, UBA6, NECTIN2, GPSM1, HDGFL3, CACNA1H, LRATD2, CALD1, SS18, SETDB2, ZKSCAN1, IQGAP1, MAP3K6, CLIP2, FAM3C, RABGAP1L, ALDH18A1, ITPR3, CD58, FRMD4A, FGD5, ACTA2, TMEM165, SYT11, PGAM1, HHEX, KDSR, PRDM8, RBMS3, TPM4, RCBTB2, KIF2A, SLC49A3, ATXN7L1, SAT1, ASAP2, ATP10D, SYTL2, RBM19, ZNF431, CXCR6, IFITM3, TANC2, CERS2, GCLC, ADSS2, TRPM7, NBPF19, TIGD6, NFATC2, DIPK2A, LRRC32, NOL4L, SLC36A4, FAT4, JAG1, ARHGEF10, SPRY1, ATP11C, DCUN1D3, GTF2E2, STX2, ERLIN1, SHC2, PEAK1, TANC1, KDR, RAB27A, IGFBP2, NCOA7, KIF13B, MAPK11, PDCD4, GALNT18, KCTD12, PKP4, MEOX1, TRIM5, TWSG1, MAML2, HERC4, ASNS, ARFGEF3, TTF2, CDR2, GNAI3, KRAS, AKT3
Column: aging-12-102653-s004..xlsx-M22-HGNC_gene_symbol; aging-12-102653-s004..xlsx-M22-Corresponding_approved_gene_symbol; aging-12-102653-s004..xlsx-M22-Associated_HGNC_ID; aging-12-102653-s004..xlsx-M22-Associated_Ensembl_ID
Caption: muscle (Figure 1). Lists of all genes comprising each module can be viewed in **Supplementary Table 1**

Genes (32): CNOT2, SRP72, PRRC1, BCLAF1, DNAJC8, THUMPD2, HNRNPH1, N4BP2L2, RLIM, HNRNPDL, NUDCD1, ZBTB34, ARCN1, UTP23, ING3, KLHL15, C9orf72, BCAS2, STAG2, TEX30, FBXL3, TIMM10B, CLDND1, ALG2, SEC62, SLC71A1, SELENOT, TMEM87A, RBM7, NMD3, PAPOLA, SPART
Column: aging-12-102653-s004..xlsx-M23-HGNC_gene_symbol; aging-12-102653-s004..xlsx-M23-Corresponding_approved_gene_symbol; aging-12-102653-s004..xlsx-M23-Associated_HGNC_ID; aging-12-102653-s004..xlsx-M23-Associated_Ensembl_ID
Caption: muscle (Figure 1). Lists of all genes comprising each module can be viewed in **Supplementary Table 1**

Genes (198): VPS4A, THTPA, POTEJ, DDX49, POTEE, SGTA, RARS2, MGMT, GPS1, STYXL1, HEATR3, TIMM44, DES, MFAP3L, GPRC5B, WDR13, SRM, MOB2, MAP3K10, DHRS7B, ARAF, MIB2, C19orf47, DAP3, LYRM2, NT5C, YIF1B, MBD3, BOD1, SHISA4, SCCPDH, SEC13, POLR1D, DRC4, MAPK12, ACTA1, PQBP1, NPEPL1, TARBP2, PGPEP1L, TSR3, MON1A, OXLD1, LRTOMT, ANTKMT, UBE2M, ERI3, SNRNP35, ZNF74, ACBD6, MARCHF2, ATG4D, UBE2J2, SCMH1, CCDC28B, SMARCD3, POPDC2, TXNL4A, CDK16, SRR, RAD23A, ZNF358, BAG1, NEURL1, MRPL28, VRK2, HRAS, TUBA8, MIF4GD, SERGEF, UBAC1, POTEI, NAA10, MLST8, TMEM250, THEM6, C9orf78, FAHD2B, PAOX, QPRT, PTPA, NUDC, REXO4, APBB1, CDC37, UBL4A, DRAP1, PARP6, PSMD8, THOC5, NPM3, KLHDC9, ATAD3A, TECR, HDHD5, FBXL15, CTDNEP1, STBD1, HSPBP1, INPP5A, NABP2, GPX4, MAPKAP1, SCYL1, HSF1, CUEDC1, RILPL1, E2F4, RNF126, PRSS56, FDX2, C11orf71, DPH2, CFAP46, COPS6, DNAJA3, NT5M, GNPAT, VPS51, BTBD2, POLL, CCNQ, MAP2K2, B4GALT2, EXOSC2, RTF2, EXOSC4, NENF, CLUH, TFPT, MIGA2, THAP4, MPG, ORAI1, P2RX6, SPG21, POTEF, TMEM129, ABHD17A, IMP4, RNF187, EIF3G, ST8SIA5, IMPA2, ATP13A5, ZFTRAF1, POLR2E, CCDC92, TRAPPC6A, COG4, THAP8, OAZ1, MZT2A, COPE, NUBP2, ZFYVE19, SSU72, RALY, NARF, DVL1, CCDC124, EIF3F, TOMM40, METRN, ANKRD39, GFER, MPST, CHMP6, PSMF1, PSMD9, CCZ1, STARD10, TRAPPC12, GTPBP6, COMTD1, THOP1, ST6GALNAC2, TMUB1, TSPAN33, CACNA2D3, KEAP1, EMC8, STUB1, LCMT1, PIN1, CCDC85B, GIPC1, SCAND1, VPS9D1, USF2, NR2F6, PKN1, GET3, DMAP1, NGRN, FBXW4, SHARPIN, CCM2
Column: aging-12-102653-s004..xlsx-M24-HGNC_gene_symbol; aging-12-102653-s004..xlsx-M24-Corresponding_approved_gene_symbol
Caption: muscle (Figure 1). Lists of all genes comprising each module can be viewed in **Supplementary Table 1**

Genes (199): FDX2, NT5M, NGRN, DMAP1, YIF1B, KEAP1, STUB1, PQBP1, THTPA, NENF, ZFTRAF1, ANTKMT, ST8SIA5, PRSS56, SCYL1, THOP1, GNPAT, GTPBP6, TRAPPC6A, POTEJ, ZFYVE19, PTPA, C19orf47, MZT2A, ARAF, POTEE, MRPL28, DAP3, LCMT1, PGPEP1L, MBD3, OAZ1, NPM3, TSPAN33, RARS2, GPX4, UBE2J2, NT5C, DRAP1, FBXW4, ANKRD39, HDHD5, SRM, TOMM40, THAP4, NUBP2, VPS51, STARD10, WDR13, NPEPL1, DVL1, THEM6, BAG1, CTDNEP1, STBD1, METRN, RILPL1, E2F4, MIGA2, EXOSC2, MPST, RAD23A, NUDC, ACBD6, CCDC92, ABHD17A, APBB1, HSF1, GIPC1, NR2F6, B4GALT2, POTEI, TIMM44, MPG, RTF2, TFPT, POPDC2, ERI3, GFER, FBXL15, DRC4, FAHD2B, ATG4D, SERGEF, POLR2E, CCDC124, NABP2, TXNL4A, EIF3F, CCDC85B, ACTA1, CCM2, PSMD8, STYXL1, CCNQ, USF2, IMPA2, COPS6, RALY, MLST8, CHMP6, RNF187, RNF126, IMP4, MGMT, DPH2, QPRT, SSU72, SNRNP35, UBE2M, GPRC5B, COMTD1, ATAD3A, C11orf71, MAP3K10, PIN1, POTEF, HSPBP1, CDC37, OXLD1, LYRM2, MOB2, NAA10, UBL4A, MAP2K2, HEATR3, C9orf78, MON1A, PSMF1, SCMH1, ATP13A5, TECR, MIB2, MFAP3L, UBAC1, MIF4GD, ZNF74, EMC8, TRAPPC12, EIF3G, BOD1, COG4, TSR3, DES, CACNA2D3, SMARCD3, REXO4, DHRS7B, TMUB1, HRAS, QARS1, KLHDC9, MAPKAP1, MAPK12, CCDC28B, SGTA, CDK16, CLUH, TMEM129, POLL, CFAP46, SCAND1, BTBD2, INPP5A, CCZ1, SHARPIN, VPS9D1, MARCHF2, CUEDC1, PKN1, TARBP2, SCCPDH, P2RX6, TMEM250, DNAJA3, NARF, PARP6, DDX49, TUBA8, VPS4A, ZNF358, PSMD9, SEC13, ORAI1, SRR, THAP8, GET3, GPS1, LRTOMT, PAOX, EXOSC4, COPE, THOC5, POLR1D, ST6GALNAC2, SPG21, SHISA4, NEURL1, VRK2
Column: aging-12-102653-s004..xlsx-M24-Associated_HGNC_ID
Caption: muscle (Figure 1). Lists of all genes comprising each module can be viewed in **Supplementary Table 1**

Genes (197): BAG1, POLR1D, UBL4A, GFER, TSR3, PSMF1, CCZ1, NAA10, C19orf47, CCDC28B, LYRM2, SNRNP35, SCCPDH, MRPL28, TUBA8, ARAF, EXOSC4, THEM6, NT5C, VRK2, THAP8, GIPC1, DDX49, PRSS56, GPX4, CDC37, MLST8, APBB1, EIF3G, NUDC, RTF2, INPP5A, CLUH, COPE, CCDC92, DVL1, ST6GALNAC2, OAZ1, CHMP6, MAP2K2, GPS1, POTEJ, ATP13A5, ATG4D, TMUB1, IMPA2, TMEM250, GPRC5B, FBXL15, POTEF, DAP3, UBE2J2, SCMH1, ERI3, SHISA4, SCAND1, CDK16, NR2F6, CCM2, ST8SIA5, CCDC85B, VPS4A, BOD1, PAOX, MIGA2, TMEM129, RALY, GNPAT, VPS51, NT5M, TARBP2, EIF3F, MARCHF2, HEATR3, METRN, NGRN, VPS9D1, UBAC1, DPH2, LCMT1, MIF4GD, ATAD3A, ACBD6, NUBP2, SSU72, RNF126, TIMM44, COPS6, HRAS, CCDC124, MON1A, HDHD5, MFAP3L, DNAJA3, ZFYVE19, POPDC2, UBE2M, CUEDC1, PSMD9, USF2, E2F4, RILPL1, SHARPIN, MPG, COG4, BTBD2, SPG21, STYXL1, EXOSC2, B4GALT2, TSPAN33, MGMT, COMTD1, NENF, MIB2, QPRT, DES, GTPBP6, LRRC51, STUB1, MPST, THOP1, SEC13, RARS2, THAP4, SGTA, HSF1, PGPEP1L, PQBP1, POTEE, POLR2E, MZT2A, PIN1, STARD10, C11orf71, REXO4, TECR, GET3, STBD1, DHRS7B, WDR13, SRR, TOMM40, DRAP1, OXLD1, NPM3, RAD23A, MOB2, ANKRD39, MAPKAP1, ABHD17A, NEURL1, NARF, SCYL1, ACTA1, YIF1B, TRAPPC6A, RNF187, TFPT, PARP6, HSPBP1, TRAPPC12, IMP4, P2RX6, PSMD8, C9orf78, DRC4, KLHDC9, ZFTRAF1, MAPK12, MBD3, ZNF74, ANTKMT, MAP3K10, CACNA2D3, EMC8, FDX2, CFAP46, QARS1, THOC5, CCNQ, SRM, PKN1, NABP2, CTDNEP1, TXNL4A, FAHD2B, POLL, DMAP1, POTEI, PTPA, SMARCD3, THTPA, ZNF358, SERGEF, FBXW4, KEAP1
Column: aging-12-102653-s004..xlsx-M24-Associated_Ensembl_ID
Caption: muscle (Figure 1). Lists of all genes comprising each module can be viewed in **Supplementary Table 1**

Genes (31): CCT3, HSPA9, PPP1CB, CCT4, RPF2, HDAC2, ARL5A, KIAA1191, METAP1, UBAC2, TOMM70, RAB7A, IBTK, CCDC117, BZW2, FKBP4, HSPD1, CCT7, TCP1, AHCTF1, AHSA1, JMJD6, PPP2R2A, STIP1, SERBP1, POLR2D, MYOT, GPBP1, NCOA4, STT3B, PPID
Column: aging-12-102653-s004..xlsx-M25-HGNC_gene_symbol; aging-12-102653-s004..xlsx-M25-Corresponding_approved_gene_symbol
Caption: muscle (Figure 1). Lists of all genes comprising each module can be viewed in **Supplementary Table 1**

Genes (32): NCOA4, AHCTF1, MYOT, PPP1CB, TOMM70, TCP1, BZW2, SARS1, RAB7A, CCDC117, FKBP4, GPBP1, IBTK, CCT4, PPID, PPP2R2A, METAP1, AHSA1, UBAC2, HDAC2, CCT7, JMJD6, CCT3, ARL5A, POLR2D, HSPD1, SERBP1, STT3B, RPF2, STIP1, KIAA1191, HSPA9
Column: aging-12-102653-s004..xlsx-M25-Associated_HGNC_ID; aging-12-102653-s004..xlsx-M25-Associated_Ensembl_ID
Caption: muscle (Figure 1). Lists of all genes comprising each module can be viewed in **Supplementary Table 1**

Genes (175): KRABD4, RTKN, ZNF135, CYP4B1, SAFB2, TBCK, SEMA3G, SOX17, ZNF232, CBY1, NFASC, TMEM41B, MAB21L1, CCND3, AIF1L, MYO19, MAP4K2, GIPC3, DCLRE1C, RARB, NADSYN1, GPN2, LDB2, ISYNA1, PEAR1, EFNA1, SELENOO, ITGB3BP, NOTCH4, SLC7A6OS, METTL18, LRRC8D, CRACR2B, AVPR2, ADRA2B, CYGB, ZFP90, NOS3, SOX18, ACE, ZNF678, TMEM150C, GPR180, RASGRP2, C1GALT1C1, SLC1A7, NOTCH3, ALG1, TAL1, PDE9A, ITGA8, SMTN, GJA4, MAOA, GINS3, ARHGAP21, DTYMK, THYN1, LSR, IQSEC3, PPP1R9B, RNF44, BHMT2, ZBTB46, ARHGEF3, USHBP1, EFNB1, DIPK1B, ARMCX5, DUT, GRIP2, TRMU, BAIAP3, CCDC93, PPM1F, MEA1, ADA, USP33, ARL6, ZNF322, SDF2, RIPOR3, CCSAP, SCARF1, GNAO1, APTX, CEPT1, IL34, STON1, BBS10, GPR146, HOOK2, TAMALIN, PLD1, FLT4, NYNRIN, TOR4A, EGFL7, KIF26A, GSDMD, CSTF3, PARP11, N4BP3, TBX2, LAYN, COX4I2, SLC38A6, ID3, PLXND1, VSIR, ADAM22, GATA2, TMEM132A, REM1, GLCE, SULT1A1, ZNF844, EFEMP2, PMS2, TMEM273, BEND7, PARP15, PIGA, MFNG, DAAM1, POLR2G, HOXD8, C1orf115, HID1, NUDT7, ZNF707, TNFRSF25, ABTB1, ARFIP2, DOCK6, ZNF480, BCS1L, LIMS2, MGLL, HYAL2, CCM2L, GGTA1, INKA2, TIE1, COL11A2, DTD2, RAPGEF3, NBN, CARD10, MCF2L, SLC38A9, NEIL1, BTNL9, WDR55, SLC4A11, SHANK3, ASIC3, C12orf76, AMPH, ZNF708, VPS41, CSTF2, COXFA4L2, HSPA12B, PPWD1, MTRFR, ID1, C1orf174, CD40, ST3GAL4, AVPR1A, SLC50A1, JADE3, ARMCX6, FMO2
Column: aging-12-102653-s004..xlsx-M26-HGNC_gene_symbol; aging-12-102653-s004..xlsx-M26-Corresponding_approved_gene_symbol
Caption: muscle (Figure 1). Lists of all genes comprising each module can be viewed in **Supplementary Table 1**

Genes (174): NOTCH3, NUDT7, ZNF707, SLC4A11, GNAO1, KIF26A, AVPR2, DTYMK, TMEM132A, IL34, ZNF708, PPWD1, CCND3, COXFA4L2, AIF1L, VSIR, MCF2L, CBY1, SOX17, THYN1, ZFP90, APTX, WDR55, ITGA8, ADAM22, RARB, CEPT1, FLT4, SEMA3G, GGTA1, EFNB1, ID3, INKA2, ABTB1, ARL6, ALG1, SLC7A6OS, C12orf76, CYGB, CCDC93, DCLRE1C, LIMS2, SLC1A7, AVPR1A, COL11A2, MEA1, GPR180, SLC50A1, REM1, C1GALT1C1, SULT1A1, ZNF135, PPP1R9B, SLC38A9, STON1, PPM1F, C1orf115, SOX18, TNFRSF25, RAPGEF3, PARP11, SMTN, LRRC8D, TRMU, POLR2G, RNF44, PDE9A, PLXND1, NOTCH4, ZNF322, LDB2, MAP4K2, TMEM41B, EFNA1, GPR146, HSPA12B, JADE3, LSR, COX4I2, SELENOO, GATA2, AMPH, NYNRIN, USP33, NADSYN1, MFNG, BEND7, HID1, SCARF1, C1orf174, TMEM273, USHBP1, DTD2, PEAR1, ADRA2B, ZNF480, NBN, DOCK6, BTNL9, CARD10, ARFIP2, CSTF2, RTKN, RASGRP2, MYO19, FMO2, GIPC3, PARP15, GPN2, VPS41, SLC38A6, MGLL, KRABD4, ARHGEF3, ARMCX5, TAMALIN, ID1, EGFL7, ST3GAL4, GJA4, GSDMD, DIPK1B, TAL1, N4BP3, SAFB2, HOXD8, RIPOR3, ITGB3BP, ACE, CYP4B1, ZNF844, NEIL1, BHMT2, BBS10, DAAM1, CD40, TMEM150C, ZNF232, BCS1L, GLCE, HOOK2, TIE1, CRACR2B, MAB21L1, NOS3, CCM2L, GINS3, MAOA, METTL18, MTRFR, CSTF3, HYAL2, ASIC3, BAIAP3, LAYN, SDF2, ARHGAP21, DUT, ADA, TBX2, CCSAP, PLD1, GRIP2, ZBTB46, SHANK3, ARMCX6, ZNF678, TBCK, ISYNA1, TOR4A, NFASC, PIGA, EFEMP2, IQSEC3
Column: aging-12-102653-s004..xlsx-M26-Associated_HGNC_ID; aging-12-102653-s004..xlsx-M26-Associated_Ensembl_ID
Caption: muscle (Figure 1). Lists of all genes comprising each module can be viewed in **Supplementary Table 1**

Genes (166): PLTP, SULF1, OLFML2A, ARHGEF40, XPC, C1S, TM9SF1, LRRC75B, MELTF, GLYCTK, ZNF503, MFAP5, DBN1, UNC93B1, ABHD15, FCGRT, SH3TC1, TCF7L1, ENC1, HTRA1, C1R, TPSAB1, RAB7B, VWA5A, NHSL3, PAPLN, LRRK1, THBS3, CLIP3, PLXNA3, SFRP4, MRGPRF, EPHB6, PLCB2, SOX12, CPXM2, DNM1, SNX7, MATN2, GLI3, VIM, NCAM1, FAT1, PCDHGC3, KANK2, DCAKD, CNNM2, FEZ1, G6PD, MXRA8, PLVAP, RIN3, BCR, FZD1, CCDC8, KATNIP, ERAP2, OSBPL5, FN1, SFRP2, LZTR1, PARP16, SSC5D, PRG4, ACLY, ADRA2C, TRMT9B, PYGB, NDE1, ADAMTS5, FAM114A1, ADGRD1, FBXL19, DAP, AHNAK2, GRIPAP1, POSTN, BRD3OS, LAMP1, SLC38A10, C17orf58, PLXNB2, BCL2L2, B3GALT4, HAUS5, FBN1, ERP29, CNN2, SDK1, COL4A6, TCF19, PARD3B, ZBTB7C, CDK9, OS9, DOK4, LRP1, TLK1, THBS4, ACTG2, FSTL1, MEGF6, SPRYD3, CAPG, CST3, EFEMP1, SLC12A9, UAP1L1, ZMAT3, CDC50B, MRI1, GBA1, CD248, SESN3, LRRN3, FNDC1, ZFP36L2, SIRPA, NT5E, S100A4, LGALS3BP, PAMR1, NLGN2, SRC, MAN2B2, IDUA, PGD, C3, TTC39B, THBS2, ITGB5, TOPBP1, ERMAP, SCARA3, SCAMP2, MARVELD1, PSMG3, PRPSAP1, PERP, MAP1A, STK11IP, COL16A1, GOLM2, ENKD1, ABI3BP, SLC26A11, TNXB, IDS, EPB41L3, SEMA4F, TBC1D5, TPSB2, PALM, POLD3, EMILIN2, MCM3, LPIN2, LRRN4CL, COL14A1, AEBP1, MMP2, PMM1, DCLK1, DDX11, TRIO, PFKL
Column: aging-12-102653-s004..xlsx-M27-HGNC_gene_symbol; aging-12-102653-s004..xlsx-M27-Corresponding_approved_gene_symbol; aging-12-102653-s004..xlsx-M27-Associated_HGNC_ID; aging-12-102653-s004..xlsx-M27-Associated_Ensembl_ID
Caption: muscle (Figure 1). Lists of all genes comprising each module can be viewed in **Supplementary Table 1**

Paper: PMC6977671 (part 5 of 10)
